Gene lists read by software from the paper's tables and supplementary files (Rummagene). Names were converted to human gene symbols, whatever the organism studied; row order is not kept.

Genes (6): ELL KANSL1 LRRC19 MAPT MOB3B SCN11A
Column: v1.xml-Table_2-Unnamed_4

Paper: PMC6043387
